Paper: PMC7494755
Source: Rummagene, which extracts columns of genes from supplementary tables. Genes are given as human symbols even where the study used another organism, and not in the table's order.

Column: fimmu-11-02156.nxml--CD
Caption: (ITIM) become phosphorylated and recruit tyrosine phosphatases, thus delivering an inhibitory signaling cascade (16–18). **Table 1**  HLA-I specific and non-HLA-I specific inhibitory receptors, their distribution and ligandsCD158aCD158b1/b2CD158fCD158e1CD158kCD158zCD85jCD159aCD223CD279CD366CD96CD328CD329CD300aCD305CD66aCD161CD47
Genes (10): CD47, SIGLEC7, HAVCR2, CD96, KIR2DS1, SIGLEC9, LAIR1, KLRB1, LAG3, PDCD1
